Paper: PMC8039943
Gene lists read by software from the paper's tables and supplementary files (Rummagene). Names were converted to human gene symbols, whatever the organism studied; row order is not kept.

Column: thnov11p5092.nxml--Unnamed_0
Caption: the reliability of our analysis may depend on the number of top SCGs (i.e. **1**)  Validating the pipeline by comparing genes that were positively (MITF-co-expressed genes) and negatively associated with MITF to genes implicated in the MITF- and AXL-programsTop ranked genes to the MITF-programTYRPMELPLP1GPR143Top ranked genes to the AXL-programFSTL3
Genes (5): PMEL, PLP1, FSTL3, TYR, GPR143
